Paper: PMC5887216
Gene lists read by software from the paper's tables and supplementary files (Rummagene). Names were converted to human gene symbols, whatever the organism studied; row order is not kept.

Column: 12906_2018_Article_2189.nxml--GENE
Caption: Expression of the following genes was studied using semi-quantitative RT-PCR: ATP-binding cassette transporter (ABCA**1**)  The primers of gene amplificationABCA1SREBP2CYP7A1NR1H3 (LXR α)PRKAA2 (AMPK α2)HMGCRGAPDH
Genes (5): ABCA1, GAPDH, SREBF2, HMGCR, CYP7A1
